Gene lists read by software from the paper's tables and supplementary files (Rummagene). Names were converted to human gene symbols, whatever the organism studied; row order is not kept.

Genes (12): EZH2, MAPK9, MAP4K3, HMMR, PBK, MAP3K7, GAPDH, SMYD5, IKBKG, MAP3K13, STAB2, SMYD3
Column: v1.xml--Gene_names

Paper: PMC4417500
